Paper: PMC3937125
Gene lists read by software from the paper's tables and supplementary files (Rummagene). Names were converted to human gene symbols, whatever the organism studied; row order is not kept.

Column: pcbi.1003490.s006.csv--E2F6
Caption: way 129100 micFFLs in the Jaspar case and 3782 in the ENCODE case (Supplementary **Tables S6**)  List of micFFL obtained from Encode data and sifted through the 4 DB filter.(CSV)  Click here for additional data file
Genes (68): ATF3, BCL11A, BCL3, BCLAF1, CCNT2, CEBPB, CTBP2, CTCF, E2F1, E2F4, E2F6, EGR1, ELK4, EP300, ESR1, ESRRA, ETS1, FOS, FOSL1, FOSL2, FOXA1, FOXA2, GABPA, GATA2, GATA3, HMGN3, HNF4G, IRF1, IRF4, JUN, JUND, MAX, MEF2A, MEF2C, MXI1, NFKB1, NFYA, NFYB, NR2C2, NR3C1, NRF1, PBX3, POU2F2, PPARGC1A, PRDM1, RAD21, SETDB1, SIN3A, SIX5, SMARCA4, SMARCB1, SP1, SP2, SRF, STAT3, SUZ12, TAL1, TBP, TCF12, TCF4, TFAP2A, TFAP2C, USF2, YY1, ZBTB33, ZBTB7A, ZEB1, ZZZ3

Column: pcbi.1003490.s006.csv--AP1S1
Genes (823): ABHD8, ABLIM3, ABTB2, ACTN2, ACTR1A, ACTR2, ACTR3, ACVR1C, ADAM10, ADAM9, ADAMTS1, ADAMTS17, ADCYAP1, ADD1, ADGRG6, ADK, ADRA1B, AFF1, AFF4, AGGF1, AGO2, AGO3, AGO4, AHCYL1, AHDC1, AHNAK, AJUBA, AK2, AKAP13, AKT1S1, AKT2, ALG9, ALKBH5, AMOTL2, ANKFY1, ANKHD1, ANKRD12, ANKS1A, ANKZF1, ANLN, ANP32E, ANXA2, AP1S1, AP2A1, AP2M1, AP3M1, APP, APPL1, ARF4, ARHGAP1, ARHGAP27, ARID3A, ARID4A, ARK2N, ARL3, ARL4A, ARRB1, ARRDC3, ARRDC4, ARSB, ARVCF, ARX, ASF1B, ASIC1, ASIC4, ASXL1, ATAD2, ATAD2B, ATF2, ATP2B4, ATP5MC2, ATXN1, ATXN3, ATXN7L2, AXIN2, B3GALT6, B4GALT1, BAHCC1, BAIAP2, BANP, BAZ1B, BAZ2A, BBC3, BBX, BCL2, BCL2L1, BCL2L2, BCL6, BCL9L, BCR, BORCS6, BRINP2, BSDC1, BTG2, BTG3, BZW2, C11orf58, C1GALT1, C1orf52, CADM1, CALD1, CALM1, CALM2, CALM3, CAMK2N2, CAMSAP1, CAMTA1, CANX, CAP1, CAPN2, CARNMT1, CASP10, CASP7, CASZ1, CBFA2T2, CBFA2T3, CBLB, CBX4, CC2D1A, CCDC47, CCDC6, CCDC85A, CCN2, CCND1, CCNL1, CCR7, CD164, CDC14A, CDC14B, CDC42, CDIP1, CDKN1A, CDKN1C, CEBPB, CELSR3, CEP170, CEP350, CGGBP1, CHAF1A, CHD9, CHFR, CHMP4B, CILK1, CITED2, CLCF1, CLDN11, CLK3, CMIP, CNNM2, COL1A2, COL5A1, COL7A1, CPEB4, CRK, CRKL, CRTC1, CS, CSNK2A1, CTDSPL2, CTTNBP2NL, CYB5R4, CYLD, CYRIB, DAG1, DCLRE1B, DCUN1D3, DCUN1D4, DDIT4, DDX17, DDX5, DENND2B, DGAT2, DGCR2, DGCR8, DHRS1, DHX40, DIAPH1, DIDO1, DIP2A, DIP2B, DLX1, DLX2, DLX5, DMTN, DMXL1, DNAJB1, DNAJB5, DNAJB9, DNMT3A, DOCK9, DOLPP1, DORIP1, DPP9, DPYSL2, DUSP1, DUSP2, DUSP4, DUSP5, DUSP6, DVL2, E2F2, E2F3, E2F6, E2F7, EAF1, EBF2, EBF3, EEF1A1, EEIG1, EGLN2, EGR1, EGR2, EGR3, EHMT1, EIF2AK3, EIF4A1, EIF4A2, EIF4B, EIF4G2, ELAVL2, ELK3, ELL2, ELMO2, EMP1, EMX2, EN1, EN2, ENC1, ENSA, EPB41, EPB41L1, EPB41L4B, EPHA4, EPS15, ERF, ERG, ERLIN2, ESCO1, ESRRA, ESRRG, ESS2, ETV4, ETV5, EVA1C, EZH1, EZH2, FAM135A, FAM222B, FAM53C, FAM78A, FASTK, FAT2, FBRS, FBXO28, FBXO31, FBXO33, FCHO2, FCHSD2, FGA, FKBP1A, FLOT2, FLRT2, FLRT3, FMNL2, FNBP4, FNIP1, FOS, FOSL1, FOSL2, FOXA1, FOXA2, FOXC1, FOXD2, FOXF1, FOXF2, FOXL2, FOXO3, FOXP1, FOXP2, FRYL, FXR2, GABPA, GAD1, GATA2, GATA6, GATAD2B, GID8, GLRX5, GNAI2, GNAI3, GNAZ, GNG12, GNS, GOLM2, GRAMD1A, GRB2, GREB1, GSE1, GSPT1, H3-3B, H4C4, HAND2, HBP1, HDAC9, HDLBP, HECTD1, HEG1, HELZ, HIC1, HIPK1, HIPK3, HIVEP1, HLTF, HMBOX1, HMGB2, HMGCS1, HNMT, HNRNPA2B1, HNRNPDL, HOMER1, HOOK2, HOXA10, HOXA13, HOXA3, HOXA5, HOXA9, HOXB3, HOXB4, HOXB5, HOXB8, HOXC10, HOXC11, HOXC8, HOXD10, HOXD13, HPS5, HS6ST1, HSP90AA1, HSP90B1, HSPA4, HSPA5, IDH1, IER2, IER5, IER5L, IFT20, ING3, INHBB, INPP5D, INSIG1, INTS6L, IPO4, IPO8, IQGAP1, IREB2, IRF1, IRF2BP2, IRS1, ITGA2, ITGA5, ITGB1, ITGB8, ITSN1, JADE1, JOSD1, JUN, JUNB, JUND, KANSL2, KCNA1, KCNK5, KHDRBS2, KHDRBS3, KHSRP, KIF1B, KIF2A, KIF3A, KLF10, KLF11, KLF13, KLF15, KLF5, KLF6, KLF9, KLHL18, KMT2C, KMT2E, KMT5A, KMT5C, KPNA1, KPNB1, KRT5, KSR1, LAMA3, LBR, LBX1, LCOR, LDB1, LDLR, LEF1, LEMD3, LHX2, LHX8, LIF, LIMA1, LMO1, LMX1A, LRRC8A, LUC7L2, LYSMD3, MAF1, MAP1LC3B, MAP3K3, MAP3K5, MAPK1, MAPK14, MARCHF7, MARK4, MAT2A, MATN3, MAX, MBNL1, MBNL3, MBTD1, MDM4, MED1, MEF2A, MEGF11, MEIS2, METAP1, MGAT2, MGAT5B, MIDEAS, MIDN, MINK1, MKNK2, MLLT6, MMP16, MN1, MNT, MRGBP, MTCH2, MTF2, MTHFD2, MTHFR, MTMR12, MTMR4, MTMR9, MXD1, MYADM, MYCBP2, MYCN, MYH10, MYLIP, MYO1B, NAALADL2, NAB1, NBL1, NCBP3, NCK1, NEDD9, NEK6, NEUROD1, NEUROG2, NFE2L1, NFE2L2, NFIB, NFKB1, NFKBIA, NFKBIZ, NIPBL, NKTR, NKX3-2, NMT1, NOL4L, NOTUM, NPM1, NPTN, NPTX1, NR1D1, NR1D2, NR2C2, NR2F2, NR3C1, NR4A1, NR4A2, NR4A3, NR6A1, NSUN2, NUDT2, NUMB, NUP153, NUP50, NUP98, NUTF2, NXPH1, ORMDL3, OSBP, OSER1, OTP, OTUD7B, OTX1, OXSR1, PABPN1, PAK4, PAM, PANK3, PAPPA, PARD6B, PAX3, PAX6, PAX9, PBX3, PCBP1, PCDH7, PCDH9, PCF11, PCK1, PDCD6, PDE4A, PDGFRA, PDIA6, PDRG1, PDS5A, PDZK1IP1, PEMT, PER3, PFKFB4, PHF19, PHF20, PHLDA1, PHLDB2, PHTF2, PIM1, PIP5K1C, PITX2, PKIA, PKNOX1, PLAG1, PLEKHA6, PLEKHJ1, PLPP3, PNKD, PNN, PNRC2, POLDIP3, POLR2A, POLR3G, PON2, POU3F2, POU4F1, PPFIBP1, PPIF, PPM1B, PPM1F, PPP1R15B, PPP4R3B, PRDM12, PRKAR1A, PRMT8, PRPF40A, PSAP, PSMA1, PTBP1, PTEN, PTGER4, PTHLH, PTK2B, PTMA, PTP4A1, PTPN13, PTPRE, PTPRG, PTPRJ, PUM1, PURG, RAB11A, RAB14, RAB34, RAB4B, RAB5B, RAB5C, RAB6A, RAB8A, RAD21, RANBP10, RAPGEF6, RB1, RBM15, RBM4, RBMS1, RCOR2, RELN, RESF1, RFFL, RFX1, RFX4, RGS3, RHOB, RHOBTB3, RHOC, RIF1, RLF, RNF34, RNF43, RNF6, ROCK2, RPS6KA5, RPUSD3, RRBP1, RRM2, RSBN1, RSBN1L, RTN3, RTN4, RUNX1, RUNX3, S100PBP, SAP30L, SATB1, SATB2, SBNO2, SDF2L1, SEC22B, SEC24C, SEMA3G, SEMA4B, SEMA7A, SENP1, SEPTIN7, SEPTIN9, SERP1, SERPINE1, SGPP1, SH3BGRL2, SH3BP5L, SHC1, SHOX2, SIN3A, SIN3B, SINHCAF, SIRT1, SIX2, SKIL, SLC12A6, SLC17A5, SLC22A5, SLC25A1, SLC25A25, SLC25A36, SLC25A42, SLC26A9, SLC27A4, SLC2A4RG, SLC39A9, SLMAP, SMAD3, SMAD7, SMARCD1, SMARCD2, SMG1, SMPD3, SNRK, SNX16, SNX5, SOCS1, SOCS2, SON, SORT1, SOX12, SOX4, SP1, SP2, SP8, SPAST, SPEN, SPRY4, SPRYD3, SQSTM1, SRC, SRF, SRPK2, SRRM1, SSH1, ST6GALNAC6, STAG2, STAT3, STRIP1, STRN3, STX16, STX5, SURF4, SVIL, SYNJ1, SYPL1, SYS1, SZRD1, TAB3, TACC1, TAF15, TAF5, TAFA2, TAGLN, TAGLN2, TAL1, TARDBP, TBL1X, TBPL1, TBR1, TBX15, TBX3, TBX5, TCERG1, TCF7L2, TEAD1, TENT5B, TES, TESK2, TFAP2A, TGFA, TGFBR2, THBS1, THTPA, TIA1, TJP2, TLE4, TLX1, TM9SF4, TMEM109, TMEM39A, TMEM87B, TMEM94, TNFAIP1, TNFRSF1A, TNFRSF1B, TNPO1, TNRC6B, TOB1, TOP1, TP53INP2, TPM1, TPM4, TRAFD1, TRAPPC3, TRIB1, TRIB2, TRIM33, TRIM52, TRIP4, TRPV3, TSPOAP1, TWIST1, TXLNA, TXNIP, TXNL1, UBALD2, UBC, UBE2B, UBE2D3, UBE2G1, UBE2H, UBE2Q1, UBE2Z, UBE3C, UBOX5, UBP1, USF3, USP31, USP32, USP48, UVRAG, VAMP2, VAPA, VASP, VBP1, VCF1, VGLL4, VPS26B, VPS37B, WASL, WBP2, WDR20, WDR37, WEE1, WIPI2, WNT5A, WTAP, WWP2, XK, XPO1, YAF2, YBX1, YTHDF2, ZBTB34, ZBTB4, ZBTB40, ZBTB7A, ZC3H10, ZC3H6, ZFAND3, ZFAND5, ZFP36, ZFP36L1, ZFP36L2, ZFP91, ZFPM2, ZIC1, ZIC4, ZNF217, ZNF281, ZNF292, ZNF3, ZNF335, ZNF354A, ZNF384, ZNF503, ZNF644, ZNF740, ZNF81, ZNRF3, ZSWIM3, ZSWIM4, ZZZ3

Column: pcbi.1003490.s003.xls-Sheet1-TG
Caption: of 499 micFFLs involving 365 distinct TF-T pairs which are reported in Supporting Information **Tables S3**  List of micFFL where transcription factor targets a gene (not TF).(XLS)  Click here for additional data file
Genes (219): ABCC3, ABCC4, ACADM, ACP1, AGO4, AK2, AKT1, AMMECR1, APAF1, APP, ARRDC1, ATP5F1B, ATXN1, AXIN2, B4GALT1, BAK1, BBC3, BCL2, BCL2L11, BCL2L2, BGLAP, BIRC3, BIRC6, BMI1, BNIP3L, CAP1, CARD8, CASP7, CAV1, CBX5, CCL2, CCL20, CCN1, CCN2, CCNA2, CCND1, CCND2, CCND3, CCNE2, CD164, CD40LG, CD44, CD59, CDC25A, CDC25C, CDCA7, CDH1, CDH2, CDK2, CDK4, CDK6, CDKN1B, CES1, CHRNB1, CLIC1, COL1A1, COL7A1, CREB3L2, CSF1R, CSRP1, CXCL8, CXCR4, CYP1B1, CYP24A1, DAXX, DFFA, DICER1, DNM2, DNMT1, DUSP1, DUSP2, DVL2, EDN1, EGFR, EIF4E, ERBB2, ERBB3, EZH2, FADD, FADS1, FAS, FN1, G3BP1, HDAC1, HIPK3, HIVEP2, HNRNPDL, HNRNPK, HOXB7, HSP90B1, HSPA1A, ICAM1, IFNB1, IGF2, IGFBP3, IKBKE, IL6, INO80C, IRF5, ITGA2, ITGB1, ITGB3, ITGB4, ITPR1, KIF23, KLF13, KRT80, LAT2, LDLR, LITAF, LPL, LTB, LZTFL1, MAGEA12, MAGEA2, MAGEA3, MAGEA6, MAP3K9, MAPK1, MAPK14, MCL1, MDM4, MEIS1, MET, MLH1, MLLT1, MMP1, MMP13, MMP2, MSH2, MSH6, MUC1, MYCN, MYD88, MYH9, NACC1, NARS1, NEFM, NEK6, NFE2L1, NIBAN2, NPAT, NRAS, NT5E, PAPSS2, PCBP1, PDGFB, PEA15, PERP, PEX13, PHF19, PICALM, PLAU, PLK1, PLXND1, PNN, PPIF, PPM1D, PPP2R5C, PRMT5, PRRG4, PTEN, PTPRO, PURA, RAB30, RAB34, RABGAP1L, RAC1, RASGRP1, RRP1B, RTN4, SACM1L, SCAMP1, SERBP1, SERPINB5, SESN1, SFPQ, SHC1, SLC16A1, SLC22A5, SLC7A11, SMYD3, SNAP29, SOCS2, SOCS3, SOD2, SPDL1, SPRY2, SQSTM1, SRSF2, STOM, SYPL1, TACSTD2, TGFB1, TGFBR2, THBS1, TLE4, TMT1A, TNFAIP3, TNFRSF10B, TNFRSF6B, TNFSF10, TNS4, TP53BP2, TP53INP1, TP63, TPM1, TTC9C, TWF2, UHRF1, UHRF2, VCF1, VEGFA, VIM, WEE1, ZFP36L1, ZMPSTE24, ZNF175, ZNFX1

Column: pcbi.1003490.s003.xls-Sheet1-TF
Genes (52): BRCA1, CCNT2, CDKN1A, CEBPA, CEBPB, CREB1, CTNNB1, E2F1, E2F2, E2F3, E2F6, EGR1, EP300, ESR1, ETS1, FOS, FOXA1, FOXO3, GTF2B, HIF1A, HMGA2, HNF4A, HOXA10, IRF4, JUN, JUNB, MEF2A, MEF2C, MYB, MYC, NANOG, NFKB1, NR3C1, PRDM1, REST, RUNX2, SMAD2, SMARCB1, SP1, SPI1, SRF, STAT1, STAT3, TCF12, TCF4, TFAP2C, TP53, VDR, WT1, YY1, ZEB1, ZEB2

Column: pcbi.1003490.s007.csv--HLF
Caption: in the Jaspar case and 3782 in the ENCODE case (Supplementary Tables S6 and **S7**)  List of micFFL obtained from Jaspar data and sifted through the 4 DB filter.(CSV)  Click here for additional data file
Genes (67): AR, ARID3A, ARNT, CEBPA, CREB1, CTCF, E2F1, EGR1, ELF5, ELK1, ELK4, EN1, ESR1, ETS1, FOXA1, FOXA2, FOXC1, FOXD1, FOXF2, FOXO3, FOXQ1, GABPA, GATA2, GATA3, HLF, HLTF, HNF1B, HOXA5, INSM1, IRF1, IRF2, JUN, KLF4, MAFB, MAX, MEF2A, MYB, MYCN, NFE2L2, NFKB1, NFYA, NHLH1, NKX3-2, NR3C1, NR4A2, PAX6, PBX1, PLAG1, PPARG, RORA, RREB1, RUNX1, SOX2, SOX5, SOX9, SP1, SRF, STAT3, TBP, TBXT, TEAD1, TFAP2A, TFCP2L1, YY1, ZEB1, ZFX, ZNF423

Column: pcbi.1003490.s005.xls-Sheet1-TF1
Caption: 365 distinct TF-T pairs which are reported in Supporting Information Tables S3, S4 and **S5**  List of circuits where a miRNA regulates two genes and, in turn, each gene is a transcription factor regulating the other gene.(XLS)  Click here for additional data file
Genes (5): CDKN1A, E2F1, ESR1, MYC, PPARG

Column: pcbi.1003490.s005.xls-Sheet1-TF2
Genes (7): CDKN1A, E2F1, ESR1, MYC, PPARG, SP1, TP53

Column: pcbi.1003490.s004.xls-Sheet1-TG_TF
Caption: micFFLs involving 365 distinct TF-T pairs which are reported in Supporting Information Tables S3, **S4**  List of micFFL where transcription factor targets another transcription factor.(XLS)  Click here for additional data file
Genes (32): BCL3, BRCA2, CDKN1A, CDKN2A, CDX2, ESR1, ETS1, FLI1, FOS, FOSL1, HES1, HIF1A, HOXA10, ID1, ID3, IRF4, MEIS2, MYB, NANOG, NCOA3, NR3C1, POU3F2, PPARG, PPARGC1A, RARG, RB1, RELA, SNAI2, SP3, SPI1, YY1, ZEB1

Column: pcbi.1003490.s004.xls-Sheet1-TF
Genes (32): AR, CEBPA, CEBPB, CTNNB1, E2F1, E2F2, E2F3, EP300, ESR1, ETS1, FOXO1, FOXO3, HNF4A, ID1, ID2, ID3, JUN, MITF, MYC, NFKB1, NR3C1, POU2F2, PPARG, PRDM1, SOX2, SP1, SPI1, STAT1, STAT3, TCF12, TP53, WT1
